Paper: PMC12661646 (part 6 of 11)
Gene lists read by software from the paper's tables and supplementary files (Rummagene). Names were converted to human gene symbols, whatever the organism studied; row order is not kept.

Column: dmm-18-052290-TableS5.xlsx-Table_S9_related_to_Fig5H-Unnamed_157; dmm-18-052290-TableS6.xlsx-Table_S9_related_to_Fig5H-Unnamed_157; dmm-18-052290-TableS7.xlsx-Table_S9_related_to_Fig5H-Unnamed_157; dmm-18-052290-TableS8.xlsx-Table_S9_related_to_Fig5H-Unnamed_157; dmm-18-052290-TableS9.xlsx-Table_S9_related_to_Fig5H-Unnamed_157
Genes (6): AKNA, CA12, CISH, EI24, PANX2, SHD

Column: dmm-18-052290-TableS5.xlsx-Table_S9_related_to_Fig5H-Unnamed_158; dmm-18-052290-TableS6.xlsx-Table_S9_related_to_Fig5H-Unnamed_158; dmm-18-052290-TableS7.xlsx-Table_S9_related_to_Fig5H-Unnamed_158; dmm-18-052290-TableS8.xlsx-Table_S9_related_to_Fig5H-Unnamed_158; dmm-18-052290-TableS9.xlsx-Table_S9_related_to_Fig5H-Unnamed_158
Genes (6): CACNG7, DGUOK, ENO1, ESAM, GLIS3, PDE8A

Column: dmm-18-052290-TableS5.xlsx-Table_S9_related_to_Fig5H-Unnamed_159; dmm-18-052290-TableS6.xlsx-Table_S9_related_to_Fig5H-Unnamed_159; dmm-18-052290-TableS7.xlsx-Table_S9_related_to_Fig5H-Unnamed_159; dmm-18-052290-TableS8.xlsx-Table_S9_related_to_Fig5H-Unnamed_159; dmm-18-052290-TableS9.xlsx-Table_S9_related_to_Fig5H-Unnamed_159
Genes (6): ADAM11, ERLIN1, FAHD2A, FLI1, MAG, TXK

Column: dmm-18-052290-TableS5.xlsx-Table_S9_related_to_Fig5H-Unnamed_160; dmm-18-052290-TableS6.xlsx-Table_S9_related_to_Fig5H-Unnamed_160; dmm-18-052290-TableS7.xlsx-Table_S9_related_to_Fig5H-Unnamed_160; dmm-18-052290-TableS8.xlsx-Table_S9_related_to_Fig5H-Unnamed_160; dmm-18-052290-TableS9.xlsx-Table_S9_related_to_Fig5H-Unnamed_160
Genes (6): BCCIP, DHRS9, LSR, REEP6, SRI, TMEM45B

Column: dmm-18-052290-TableS5.xlsx-Table_S9_related_to_Fig5H-Unnamed_161; dmm-18-052290-TableS6.xlsx-Table_S9_related_to_Fig5H-Unnamed_161; dmm-18-052290-TableS7.xlsx-Table_S9_related_to_Fig5H-Unnamed_161; dmm-18-052290-TableS8.xlsx-Table_S9_related_to_Fig5H-Unnamed_161; dmm-18-052290-TableS9.xlsx-Table_S9_related_to_Fig5H-Unnamed_161
Genes (6): FNDC3B, INO80B, RPL28, SCN1B, SH2D6, ST6GAL1

Column: dmm-18-052290-TableS5.xlsx-Table_S9_related_to_Fig5H-Unnamed_162; dmm-18-052290-TableS6.xlsx-Table_S9_related_to_Fig5H-Unnamed_162; dmm-18-052290-TableS7.xlsx-Table_S9_related_to_Fig5H-Unnamed_162; dmm-18-052290-TableS8.xlsx-Table_S9_related_to_Fig5H-Unnamed_162; dmm-18-052290-TableS9.xlsx-Table_S9_related_to_Fig5H-Unnamed_162
Genes (6): EPHB6, FOSL2, GRB14, NOTCH3, NUFIP2, RPP38

Column: dmm-18-052290-TableS5.xlsx-Table_S9_related_to_Fig5H-Unnamed_163; dmm-18-052290-TableS6.xlsx-Table_S9_related_to_Fig5H-Unnamed_163; dmm-18-052290-TableS7.xlsx-Table_S9_related_to_Fig5H-Unnamed_163; dmm-18-052290-TableS8.xlsx-Table_S9_related_to_Fig5H-Unnamed_163; dmm-18-052290-TableS9.xlsx-Table_S9_related_to_Fig5H-Unnamed_163
Genes (6): ATP2A3, BLVRA, HPCAL1, MMD, SART3, TMEM123

Column: dmm-18-052290-TableS5.xlsx-Table_S9_related_to_Fig5H-Unnamed_164; dmm-18-052290-TableS6.xlsx-Table_S9_related_to_Fig5H-Unnamed_164; dmm-18-052290-TableS7.xlsx-Table_S9_related_to_Fig5H-Unnamed_164; dmm-18-052290-TableS8.xlsx-Table_S9_related_to_Fig5H-Unnamed_164; dmm-18-052290-TableS9.xlsx-Table_S9_related_to_Fig5H-Unnamed_164
Genes (6): CORO2A, HHEX, NTN4, QPCT, TUBA3D, UNC119

Column: dmm-18-052290-TableS5.xlsx-Table_S9_related_to_Fig5H-Unnamed_165; dmm-18-052290-TableS6.xlsx-Table_S9_related_to_Fig5H-Unnamed_165; dmm-18-052290-TableS7.xlsx-Table_S9_related_to_Fig5H-Unnamed_165; dmm-18-052290-TableS8.xlsx-Table_S9_related_to_Fig5H-Unnamed_165; dmm-18-052290-TableS9.xlsx-Table_S9_related_to_Fig5H-Unnamed_165
Genes (6): ATRNL1, EXOSC7, FBXO6, NUAK1, USP46, UTRN

Column: dmm-18-052290-TableS5.xlsx-Table_S9_related_to_Fig5H-Unnamed_166; dmm-18-052290-TableS6.xlsx-Table_S9_related_to_Fig5H-Unnamed_166; dmm-18-052290-TableS7.xlsx-Table_S9_related_to_Fig5H-Unnamed_166; dmm-18-052290-TableS8.xlsx-Table_S9_related_to_Fig5H-Unnamed_166; dmm-18-052290-TableS9.xlsx-Table_S9_related_to_Fig5H-Unnamed_166
Genes (6): GGPS1, MKRN2, PPP3CB, SLC24A1, TFAP2E, UGDH

Column: dmm-18-052290-TableS5.xlsx-Table_S9_related_to_Fig5H-Unnamed_167; dmm-18-052290-TableS6.xlsx-Table_S9_related_to_Fig5H-Unnamed_167; dmm-18-052290-TableS7.xlsx-Table_S9_related_to_Fig5H-Unnamed_167; dmm-18-052290-TableS8.xlsx-Table_S9_related_to_Fig5H-Unnamed_167; dmm-18-052290-TableS9.xlsx-Table_S9_related_to_Fig5H-Unnamed_167
Genes (6): CTSC, MARVELD2, MCM6, STN1, TMEM9, ZNF532

Column: dmm-18-052290-TableS5.xlsx-Table_S9_related_to_Fig5H-Unnamed_168; dmm-18-052290-TableS6.xlsx-Table_S9_related_to_Fig5H-Unnamed_168; dmm-18-052290-TableS7.xlsx-Table_S9_related_to_Fig5H-Unnamed_168; dmm-18-052290-TableS8.xlsx-Table_S9_related_to_Fig5H-Unnamed_168; dmm-18-052290-TableS9.xlsx-Table_S9_related_to_Fig5H-Unnamed_168
Genes (6): MYCL, RASSF3, SCARF1, TRIM37, UNC93B1, UNG

Column: dmm-18-052290-TableS5.xlsx-Table_S9_related_to_Fig5H-Unnamed_169; dmm-18-052290-TableS6.xlsx-Table_S9_related_to_Fig5H-Unnamed_169; dmm-18-052290-TableS7.xlsx-Table_S9_related_to_Fig5H-Unnamed_169; dmm-18-052290-TableS8.xlsx-Table_S9_related_to_Fig5H-Unnamed_169; dmm-18-052290-TableS9.xlsx-Table_S9_related_to_Fig5H-Unnamed_169
Genes (6): C17orf75, CHORDC1, GPC4, KCNJ16, KCNQ2, RLF

Column: dmm-18-052290-TableS5.xlsx-Table_S9_related_to_Fig5H-Unnamed_170; dmm-18-052290-TableS6.xlsx-Table_S9_related_to_Fig5H-Unnamed_170; dmm-18-052290-TableS7.xlsx-Table_S9_related_to_Fig5H-Unnamed_170; dmm-18-052290-TableS8.xlsx-Table_S9_related_to_Fig5H-Unnamed_170; dmm-18-052290-TableS9.xlsx-Table_S9_related_to_Fig5H-Unnamed_170
Genes (6): CBL, EIF4G3, MAN1C1, PRKAR1A, TBCEL, XAB2

Column: dmm-18-052290-TableS5.xlsx-Table_S9_related_to_Fig5H-Unnamed_171; dmm-18-052290-TableS6.xlsx-Table_S9_related_to_Fig5H-Unnamed_171; dmm-18-052290-TableS7.xlsx-Table_S9_related_to_Fig5H-Unnamed_171; dmm-18-052290-TableS8.xlsx-Table_S9_related_to_Fig5H-Unnamed_171; dmm-18-052290-TableS9.xlsx-Table_S9_related_to_Fig5H-Unnamed_171
Genes (6): GRAMD4, NFKB2, OCIAD1, PGM5, SLC15A3, USP35

Column: dmm-18-052290-TableS5.xlsx-Table_S9_related_to_Fig5H-Unnamed_172; dmm-18-052290-TableS6.xlsx-Table_S9_related_to_Fig5H-Unnamed_172; dmm-18-052290-TableS7.xlsx-Table_S9_related_to_Fig5H-Unnamed_172; dmm-18-052290-TableS8.xlsx-Table_S9_related_to_Fig5H-Unnamed_172; dmm-18-052290-TableS9.xlsx-Table_S9_related_to_Fig5H-Unnamed_172
Genes (6): CELSR1, DPH3, FOXO3, IL4R, MDK, NMU

Column: dmm-18-052290-TableS5.xlsx-Table_S9_related_to_Fig5H-Unnamed_173; dmm-18-052290-TableS6.xlsx-Table_S9_related_to_Fig5H-Unnamed_173; dmm-18-052290-TableS7.xlsx-Table_S9_related_to_Fig5H-Unnamed_173; dmm-18-052290-TableS8.xlsx-Table_S9_related_to_Fig5H-Unnamed_173; dmm-18-052290-TableS9.xlsx-Table_S9_related_to_Fig5H-Unnamed_173
Genes (6): CACNG4, CD81, FRG1, PPL, SNRPA, USP16

Column: dmm-18-052290-TableS5.xlsx-Table_S9_related_to_Fig5H-Unnamed_174; dmm-18-052290-TableS6.xlsx-Table_S9_related_to_Fig5H-Unnamed_174; dmm-18-052290-TableS7.xlsx-Table_S9_related_to_Fig5H-Unnamed_174; dmm-18-052290-TableS8.xlsx-Table_S9_related_to_Fig5H-Unnamed_174; dmm-18-052290-TableS9.xlsx-Table_S9_related_to_Fig5H-Unnamed_174
Genes (6): C19orf25, CLCN3, FSCN1, JADE1, SOX6, ZIC3

Column: dmm-18-052290-TableS5.xlsx-Table_S9_related_to_Fig5H-Unnamed_175; dmm-18-052290-TableS6.xlsx-Table_S9_related_to_Fig5H-Unnamed_175; dmm-18-052290-TableS7.xlsx-Table_S9_related_to_Fig5H-Unnamed_175; dmm-18-052290-TableS8.xlsx-Table_S9_related_to_Fig5H-Unnamed_175; dmm-18-052290-TableS9.xlsx-Table_S9_related_to_Fig5H-Unnamed_175
Genes (6): ACSS3, DCAF4, FBXW7, FGFR1, PLD1, SUSD3

Column: dmm-18-052290-TableS5.xlsx-Table_S9_related_to_Fig5H-Unnamed_176; dmm-18-052290-TableS6.xlsx-Table_S9_related_to_Fig5H-Unnamed_176; dmm-18-052290-TableS7.xlsx-Table_S9_related_to_Fig5H-Unnamed_176; dmm-18-052290-TableS8.xlsx-Table_S9_related_to_Fig5H-Unnamed_176; dmm-18-052290-TableS9.xlsx-Table_S9_related_to_Fig5H-Unnamed_176
Genes (6): BCAP29, FBLN1, IRF2BPL, LTBR, PAFAH2, PPARGC1A

Column: dmm-18-052290-TableS5.xlsx-Table_S9_related_to_Fig5H-Unnamed_177; dmm-18-052290-TableS6.xlsx-Table_S9_related_to_Fig5H-Unnamed_177; dmm-18-052290-TableS7.xlsx-Table_S9_related_to_Fig5H-Unnamed_177; dmm-18-052290-TableS8.xlsx-Table_S9_related_to_Fig5H-Unnamed_177; dmm-18-052290-TableS9.xlsx-Table_S9_related_to_Fig5H-Unnamed_177
Genes (6): DDX25, GPBP1L1, NEBL, OAS3, REXO2, YPEL5

Column: dmm-18-052290-TableS5.xlsx-Table_S9_related_to_Fig5H-Unnamed_178; dmm-18-052290-TableS6.xlsx-Table_S9_related_to_Fig5H-Unnamed_178; dmm-18-052290-TableS7.xlsx-Table_S9_related_to_Fig5H-Unnamed_178; dmm-18-052290-TableS8.xlsx-Table_S9_related_to_Fig5H-Unnamed_178; dmm-18-052290-TableS9.xlsx-Table_S9_related_to_Fig5H-Unnamed_178
Genes (6): ANAPC15, AVPI1, AZGP1, N4BP2, PLXNA2, STX2

Column: dmm-18-052290-TableS5.xlsx-Table_S9_related_to_Fig5H-Unnamed_179; dmm-18-052290-TableS6.xlsx-Table_S9_related_to_Fig5H-Unnamed_179; dmm-18-052290-TableS7.xlsx-Table_S9_related_to_Fig5H-Unnamed_179; dmm-18-052290-TableS8.xlsx-Table_S9_related_to_Fig5H-Unnamed_179; dmm-18-052290-TableS9.xlsx-Table_S9_related_to_Fig5H-Unnamed_179
Genes (6): CHPT1, MCAM, NECTIN1, RCL1, THAP8, TULP3

Column: dmm-18-052290-TableS5.xlsx-Table_S9_related_to_Fig5H-Unnamed_180; dmm-18-052290-TableS6.xlsx-Table_S9_related_to_Fig5H-Unnamed_180; dmm-18-052290-TableS7.xlsx-Table_S9_related_to_Fig5H-Unnamed_180; dmm-18-052290-TableS8.xlsx-Table_S9_related_to_Fig5H-Unnamed_180; dmm-18-052290-TableS9.xlsx-Table_S9_related_to_Fig5H-Unnamed_180
Genes (6): ADCY2, BTN3A3, LRP11, MAP2K7, NAA40, SCIMP

Column: dmm-18-052290-TableS5.xlsx-Table_S9_related_to_Fig5H-Unnamed_181; dmm-18-052290-TableS6.xlsx-Table_S9_related_to_Fig5H-Unnamed_181; dmm-18-052290-TableS7.xlsx-Table_S9_related_to_Fig5H-Unnamed_181; dmm-18-052290-TableS8.xlsx-Table_S9_related_to_Fig5H-Unnamed_181; dmm-18-052290-TableS9.xlsx-Table_S9_related_to_Fig5H-Unnamed_181
Genes (6): ARAP3, CTTNBP2, DSE, EDN1, NXF1, PTPN5

Column: dmm-18-052290-TableS5.xlsx-Table_S9_related_to_Fig5H-Unnamed_182; dmm-18-052290-TableS6.xlsx-Table_S9_related_to_Fig5H-Unnamed_182; dmm-18-052290-TableS7.xlsx-Table_S9_related_to_Fig5H-Unnamed_182; dmm-18-052290-TableS8.xlsx-Table_S9_related_to_Fig5H-Unnamed_182; dmm-18-052290-TableS9.xlsx-Table_S9_related_to_Fig5H-Unnamed_182
Genes (6): ADCYAP1R1, ALPL, ITFG2, RIPOR2, TNFRSF10B, USP33

Column: dmm-18-052290-TableS5.xlsx-Table_S9_related_to_Fig5H-Unnamed_183; dmm-18-052290-TableS6.xlsx-Table_S9_related_to_Fig5H-Unnamed_183; dmm-18-052290-TableS7.xlsx-Table_S9_related_to_Fig5H-Unnamed_183; dmm-18-052290-TableS8.xlsx-Table_S9_related_to_Fig5H-Unnamed_183; dmm-18-052290-TableS9.xlsx-Table_S9_related_to_Fig5H-Unnamed_183
Genes (6): DYNC1I2, LRRC53, PRR4, PTK2B, SDF4, SOD2

Column: dmm-18-052290-TableS5.xlsx-Table_S9_related_to_Fig5H-Unnamed_184; dmm-18-052290-TableS6.xlsx-Table_S9_related_to_Fig5H-Unnamed_184; dmm-18-052290-TableS7.xlsx-Table_S9_related_to_Fig5H-Unnamed_184; dmm-18-052290-TableS8.xlsx-Table_S9_related_to_Fig5H-Unnamed_184; dmm-18-052290-TableS9.xlsx-Table_S9_related_to_Fig5H-Unnamed_184
Genes (6): APBB1IP, CD83, CRISPLD1, GBP4, MANSC1, SLC1A3

Column: dmm-18-052290-TableS5.xlsx-Table_S9_related_to_Fig5H-Unnamed_185; dmm-18-052290-TableS6.xlsx-Table_S9_related_to_Fig5H-Unnamed_185; dmm-18-052290-TableS7.xlsx-Table_S9_related_to_Fig5H-Unnamed_185; dmm-18-052290-TableS8.xlsx-Table_S9_related_to_Fig5H-Unnamed_185; dmm-18-052290-TableS9.xlsx-Table_S9_related_to_Fig5H-Unnamed_185
Genes (6): BROX, FAM76B, KCNA1, LRAT, NR2E1, OPHN1

Column: dmm-18-052290-TableS5.xlsx-Table_S9_related_to_Fig5H-Unnamed_186; dmm-18-052290-TableS6.xlsx-Table_S9_related_to_Fig5H-Unnamed_186; dmm-18-052290-TableS7.xlsx-Table_S9_related_to_Fig5H-Unnamed_186; dmm-18-052290-TableS8.xlsx-Table_S9_related_to_Fig5H-Unnamed_186; dmm-18-052290-TableS9.xlsx-Table_S9_related_to_Fig5H-Unnamed_186
Genes (6): A1BG, C6orf118, HPGDS, MAP2, PGM1, SLC38A1

Column: dmm-18-052290-TableS5.xlsx-Table_S9_related_to_Fig5H-Unnamed_187; dmm-18-052290-TableS6.xlsx-Table_S9_related_to_Fig5H-Unnamed_187; dmm-18-052290-TableS7.xlsx-Table_S9_related_to_Fig5H-Unnamed_187; dmm-18-052290-TableS8.xlsx-Table_S9_related_to_Fig5H-Unnamed_187; dmm-18-052290-TableS9.xlsx-Table_S9_related_to_Fig5H-Unnamed_187
Genes (6): C1QTNF7, CAND1, CRY2, DCT, MDFI, PIAS2

Column: dmm-18-052290-TableS5.xlsx-Table_S9_related_to_Fig5H-Unnamed_188; dmm-18-052290-TableS6.xlsx-Table_S9_related_to_Fig5H-Unnamed_188; dmm-18-052290-TableS7.xlsx-Table_S9_related_to_Fig5H-Unnamed_188; dmm-18-052290-TableS8.xlsx-Table_S9_related_to_Fig5H-Unnamed_188; dmm-18-052290-TableS9.xlsx-Table_S9_related_to_Fig5H-Unnamed_188
Genes (6): ACER3, CNOT6, COPS7A, EPHA6, PEX16, TIPE2

Column: dmm-18-052290-TableS5.xlsx-Table_S9_related_to_Fig5H-Unnamed_189; dmm-18-052290-TableS6.xlsx-Table_S9_related_to_Fig5H-Unnamed_189; dmm-18-052290-TableS7.xlsx-Table_S9_related_to_Fig5H-Unnamed_189; dmm-18-052290-TableS8.xlsx-Table_S9_related_to_Fig5H-Unnamed_189; dmm-18-052290-TableS9.xlsx-Table_S9_related_to_Fig5H-Unnamed_189
Genes (6): CCNG1, CLDN1, ENO2, RFX3, TIGAR, ZRANB3

Column: dmm-18-052290-TableS5.xlsx-Table_S9_related_to_Fig5H-Unnamed_190; dmm-18-052290-TableS6.xlsx-Table_S9_related_to_Fig5H-Unnamed_190; dmm-18-052290-TableS7.xlsx-Table_S9_related_to_Fig5H-Unnamed_190; dmm-18-052290-TableS8.xlsx-Table_S9_related_to_Fig5H-Unnamed_190; dmm-18-052290-TableS9.xlsx-Table_S9_related_to_Fig5H-Unnamed_190
Genes (6): ARRDC3, RAB21, RPL5, ST8SIA1, SYNJ2, TMEM169

Column: dmm-18-052290-TableS5.xlsx-Table_S9_related_to_Fig5H-Unnamed_191; dmm-18-052290-TableS6.xlsx-Table_S9_related_to_Fig5H-Unnamed_191; dmm-18-052290-TableS7.xlsx-Table_S9_related_to_Fig5H-Unnamed_191; dmm-18-052290-TableS8.xlsx-Table_S9_related_to_Fig5H-Unnamed_191; dmm-18-052290-TableS9.xlsx-Table_S9_related_to_Fig5H-Unnamed_191
Genes (6): C2CD5, DPYSL3, PPP2R5C, SESN1, TGFBR2, WIPF3

Column: dmm-18-052290-TableS5.xlsx-Table_S9_related_to_Fig5H-Unnamed_192; dmm-18-052290-TableS6.xlsx-Table_S9_related_to_Fig5H-Unnamed_192; dmm-18-052290-TableS7.xlsx-Table_S9_related_to_Fig5H-Unnamed_192; dmm-18-052290-TableS8.xlsx-Table_S9_related_to_Fig5H-Unnamed_192; dmm-18-052290-TableS9.xlsx-Table_S9_related_to_Fig5H-Unnamed_192
Genes (6): ACO1, ATP6V0E1, CNOT4, FBXO9, GTPBP8, ITM2A

Column: dmm-18-052290-TableS5.xlsx-Table_S9_related_to_Fig5H-Unnamed_193; dmm-18-052290-TableS6.xlsx-Table_S9_related_to_Fig5H-Unnamed_193; dmm-18-052290-TableS7.xlsx-Table_S9_related_to_Fig5H-Unnamed_193; dmm-18-052290-TableS8.xlsx-Table_S9_related_to_Fig5H-Unnamed_193; dmm-18-052290-TableS9.xlsx-Table_S9_related_to_Fig5H-Unnamed_193
Genes (6): GPLD1, NKX6-1, NUDT10, RSBN1, TP53INP2, UBE3A

Column: dmm-18-052290-TableS5.xlsx-Table_S9_related_to_Fig5H-Unnamed_194; dmm-18-052290-TableS6.xlsx-Table_S9_related_to_Fig5H-Unnamed_194; dmm-18-052290-TableS7.xlsx-Table_S9_related_to_Fig5H-Unnamed_194; dmm-18-052290-TableS8.xlsx-Table_S9_related_to_Fig5H-Unnamed_194; dmm-18-052290-TableS9.xlsx-Table_S9_related_to_Fig5H-Unnamed_194
Genes (6): ACADS, CUTA, MEF2C, PLSCR4, TM4SF18, TP73

Column: dmm-18-052290-TableS5.xlsx-Table_S9_related_to_Fig5H-Unnamed_195; dmm-18-052290-TableS6.xlsx-Table_S9_related_to_Fig5H-Unnamed_195; dmm-18-052290-TableS7.xlsx-Table_S9_related_to_Fig5H-Unnamed_195; dmm-18-052290-TableS8.xlsx-Table_S9_related_to_Fig5H-Unnamed_195; dmm-18-052290-TableS9.xlsx-Table_S9_related_to_Fig5H-Unnamed_195
Genes (6): ACOT9, LIPH, MAPKAPK3, PDE10A, STK17B, UBE2D4

Column: dmm-18-052290-TableS5.xlsx-Table_S9_related_to_Fig5H-Unnamed_196; dmm-18-052290-TableS6.xlsx-Table_S9_related_to_Fig5H-Unnamed_196; dmm-18-052290-TableS7.xlsx-Table_S9_related_to_Fig5H-Unnamed_196; dmm-18-052290-TableS8.xlsx-Table_S9_related_to_Fig5H-Unnamed_196; dmm-18-052290-TableS9.xlsx-Table_S9_related_to_Fig5H-Unnamed_196
Genes (6): ARHGEF26, EXO5, IL13RA2, MRPL2, OSBPL6, PCDHB4

Column: dmm-18-052290-TableS5.xlsx-Table_S9_related_to_Fig5H-Unnamed_197; dmm-18-052290-TableS6.xlsx-Table_S9_related_to_Fig5H-Unnamed_197; dmm-18-052290-TableS7.xlsx-Table_S9_related_to_Fig5H-Unnamed_197; dmm-18-052290-TableS8.xlsx-Table_S9_related_to_Fig5H-Unnamed_197; dmm-18-052290-TableS9.xlsx-Table_S9_related_to_Fig5H-Unnamed_197
Genes (6): DAW1, EMCN, LXN, MOB1A, PCDHGA2, SLC29A1

Column: dmm-18-052290-TableS5.xlsx-Table_S9_related_to_Fig5H-Unnamed_198; dmm-18-052290-TableS6.xlsx-Table_S9_related_to_Fig5H-Unnamed_198; dmm-18-052290-TableS7.xlsx-Table_S9_related_to_Fig5H-Unnamed_198; dmm-18-052290-TableS8.xlsx-Table_S9_related_to_Fig5H-Unnamed_198; dmm-18-052290-TableS9.xlsx-Table_S9_related_to_Fig5H-Unnamed_198
Genes (6): CHPF, EBF1, GPD2, NME5, RIMS1, SMARCD3

Column: dmm-18-052290-TableS5.xlsx-Table_S9_related_to_Fig5H-Unnamed_199; dmm-18-052290-TableS6.xlsx-Table_S9_related_to_Fig5H-Unnamed_199; dmm-18-052290-TableS7.xlsx-Table_S9_related_to_Fig5H-Unnamed_199; dmm-18-052290-TableS8.xlsx-Table_S9_related_to_Fig5H-Unnamed_199; dmm-18-052290-TableS9.xlsx-Table_S9_related_to_Fig5H-Unnamed_199
Genes (6): IFIH1, KLKB1, PFDN1, SDC4, STX7, TRAF5

Column: dmm-18-052290-TableS5.xlsx-Table_S9_related_to_Fig5H-Unnamed_200; dmm-18-052290-TableS6.xlsx-Table_S9_related_to_Fig5H-Unnamed_200; dmm-18-052290-TableS7.xlsx-Table_S9_related_to_Fig5H-Unnamed_200; dmm-18-052290-TableS8.xlsx-Table_S9_related_to_Fig5H-Unnamed_200; dmm-18-052290-TableS9.xlsx-Table_S9_related_to_Fig5H-Unnamed_200
Genes (6): IGFBP5, NSA2, OPRK1, PTPRH, UNC5A, ZNF831

Column: dmm-18-052290-TableS5.xlsx-Table_S9_related_to_Fig5H-Unnamed_201; dmm-18-052290-TableS6.xlsx-Table_S9_related_to_Fig5H-Unnamed_201; dmm-18-052290-TableS7.xlsx-Table_S9_related_to_Fig5H-Unnamed_201; dmm-18-052290-TableS8.xlsx-Table_S9_related_to_Fig5H-Unnamed_201; dmm-18-052290-TableS9.xlsx-Table_S9_related_to_Fig5H-Unnamed_201
Genes (6): ARL6, BCKDHB, CCDC127, CDKN1A, COL5A3, GGCX

Column: dmm-18-052290-TableS5.xlsx-Table_S9_related_to_Fig5H-Unnamed_202; dmm-18-052290-TableS6.xlsx-Table_S9_related_to_Fig5H-Unnamed_202; dmm-18-052290-TableS7.xlsx-Table_S9_related_to_Fig5H-Unnamed_202; dmm-18-052290-TableS8.xlsx-Table_S9_related_to_Fig5H-Unnamed_202; dmm-18-052290-TableS9.xlsx-Table_S9_related_to_Fig5H-Unnamed_202
Genes (6): MT2A, PLOD1, SDC1, SLC25A36, SRCAP, TMEM200A

Column: dmm-18-052290-TableS5.xlsx-Table_S9_related_to_Fig5H-Unnamed_203; dmm-18-052290-TableS6.xlsx-Table_S9_related_to_Fig5H-Unnamed_203; dmm-18-052290-TableS7.xlsx-Table_S9_related_to_Fig5H-Unnamed_203; dmm-18-052290-TableS8.xlsx-Table_S9_related_to_Fig5H-Unnamed_203; dmm-18-052290-TableS9.xlsx-Table_S9_related_to_Fig5H-Unnamed_203
Genes (6): DIS3, FGF12, GPR85, OPRL1, PSEN1, SLC1A4

Column: dmm-18-052290-TableS5.xlsx-Table_S9_related_to_Fig5H-Unnamed_204; dmm-18-052290-TableS6.xlsx-Table_S9_related_to_Fig5H-Unnamed_204; dmm-18-052290-TableS7.xlsx-Table_S9_related_to_Fig5H-Unnamed_204; dmm-18-052290-TableS8.xlsx-Table_S9_related_to_Fig5H-Unnamed_204; dmm-18-052290-TableS9.xlsx-Table_S9_related_to_Fig5H-Unnamed_204
Genes (6): ATP6V1A, IGSF9B, NFE2L2, OXCT1, SLC2A4RG, TAGAP

Column: dmm-18-052290-TableS5.xlsx-Table_S9_related_to_Fig5H-Unnamed_205; dmm-18-052290-TableS6.xlsx-Table_S9_related_to_Fig5H-Unnamed_205; dmm-18-052290-TableS7.xlsx-Table_S9_related_to_Fig5H-Unnamed_205; dmm-18-052290-TableS8.xlsx-Table_S9_related_to_Fig5H-Unnamed_205; dmm-18-052290-TableS9.xlsx-Table_S9_related_to_Fig5H-Unnamed_205
Genes (6): ABTB1, CDH7, PAX8, SLC27A5, SOX17, SPR

Column: dmm-18-052290-TableS5.xlsx-Table_S9_related_to_Fig5H-Unnamed_206; dmm-18-052290-TableS6.xlsx-Table_S9_related_to_Fig5H-Unnamed_206; dmm-18-052290-TableS7.xlsx-Table_S9_related_to_Fig5H-Unnamed_206; dmm-18-052290-TableS8.xlsx-Table_S9_related_to_Fig5H-Unnamed_206; dmm-18-052290-TableS9.xlsx-Table_S9_related_to_Fig5H-Unnamed_206
Genes (6): BZW1, EFCC1, FAM234B, PRRX1, TNFSF9, WASHC5

Column: dmm-18-052290-TableS5.xlsx-Table_S9_related_to_Fig5H-Unnamed_207; dmm-18-052290-TableS6.xlsx-Table_S9_related_to_Fig5H-Unnamed_207; dmm-18-052290-TableS7.xlsx-Table_S9_related_to_Fig5H-Unnamed_207; dmm-18-052290-TableS8.xlsx-Table_S9_related_to_Fig5H-Unnamed_207; dmm-18-052290-TableS9.xlsx-Table_S9_related_to_Fig5H-Unnamed_207
Genes (6): HDAC1, PEX5L, PGR, TRIP10, TSHR, WBP11

Column: dmm-18-052290-TableS5.xlsx-Table_S9_related_to_Fig5H-Unnamed_208; dmm-18-052290-TableS6.xlsx-Table_S9_related_to_Fig5H-Unnamed_208; dmm-18-052290-TableS7.xlsx-Table_S9_related_to_Fig5H-Unnamed_208; dmm-18-052290-TableS8.xlsx-Table_S9_related_to_Fig5H-Unnamed_208; dmm-18-052290-TableS9.xlsx-Table_S9_related_to_Fig5H-Unnamed_208
Genes (6): ADAM23, COL19A1, CTH, DDIAS, EIF3I, SYMPK

Column: dmm-18-052290-TableS5.xlsx-Table_S9_related_to_Fig5H-Unnamed_209; dmm-18-052290-TableS6.xlsx-Table_S9_related_to_Fig5H-Unnamed_209; dmm-18-052290-TableS7.xlsx-Table_S9_related_to_Fig5H-Unnamed_209; dmm-18-052290-TableS8.xlsx-Table_S9_related_to_Fig5H-Unnamed_209; dmm-18-052290-TableS9.xlsx-Table_S9_related_to_Fig5H-Unnamed_209
Genes (6): ACTR1B, CD58, EPB41L3, NCOA1, OTOGL, SDCBP2

Column: dmm-18-052290-TableS5.xlsx-Table_S9_related_to_Fig5H-Unnamed_210; dmm-18-052290-TableS6.xlsx-Table_S9_related_to_Fig5H-Unnamed_210; dmm-18-052290-TableS7.xlsx-Table_S9_related_to_Fig5H-Unnamed_210; dmm-18-052290-TableS8.xlsx-Table_S9_related_to_Fig5H-Unnamed_210; dmm-18-052290-TableS9.xlsx-Table_S9_related_to_Fig5H-Unnamed_210
Genes (6): COBLL1, CYYR1, HADHA, MYCL, RTN4, SNRPB

Column: dmm-18-052290-TableS5.xlsx-Table_S9_related_to_Fig5H-Unnamed_211; dmm-18-052290-TableS6.xlsx-Table_S9_related_to_Fig5H-Unnamed_211; dmm-18-052290-TableS7.xlsx-Table_S9_related_to_Fig5H-Unnamed_211; dmm-18-052290-TableS8.xlsx-Table_S9_related_to_Fig5H-Unnamed_211; dmm-18-052290-TableS9.xlsx-Table_S9_related_to_Fig5H-Unnamed_211
Genes (6): CD59, FAM110A, FAM111A, GBP1, KCNK2, LANCL1

Column: dmm-18-052290-TableS5.xlsx-Table_S9_related_to_Fig5H-Unnamed_212; dmm-18-052290-TableS6.xlsx-Table_S9_related_to_Fig5H-Unnamed_212; dmm-18-052290-TableS7.xlsx-Table_S9_related_to_Fig5H-Unnamed_212; dmm-18-052290-TableS8.xlsx-Table_S9_related_to_Fig5H-Unnamed_212; dmm-18-052290-TableS9.xlsx-Table_S9_related_to_Fig5H-Unnamed_212
Genes (6): COQ7, ERGIC3, PREP, RAB29, SERTAD4, WDR75

Column: dmm-18-052290-TableS5.xlsx-Table_S9_related_to_Fig5H-Unnamed_213; dmm-18-052290-TableS6.xlsx-Table_S9_related_to_Fig5H-Unnamed_213; dmm-18-052290-TableS7.xlsx-Table_S9_related_to_Fig5H-Unnamed_213; dmm-18-052290-TableS8.xlsx-Table_S9_related_to_Fig5H-Unnamed_213; dmm-18-052290-TableS9.xlsx-Table_S9_related_to_Fig5H-Unnamed_213
Genes (6): CPNE3, DPEP2, IGFBP2, NR1D1, PRDX1, SEMA5B

Column: dmm-18-052290-TableS5.xlsx-Table_S9_related_to_Fig5H-Unnamed_214; dmm-18-052290-TableS6.xlsx-Table_S9_related_to_Fig5H-Unnamed_214; dmm-18-052290-TableS7.xlsx-Table_S9_related_to_Fig5H-Unnamed_214; dmm-18-052290-TableS8.xlsx-Table_S9_related_to_Fig5H-Unnamed_214; dmm-18-052290-TableS9.xlsx-Table_S9_related_to_Fig5H-Unnamed_214
Genes (6): CHMP3, RNF13, RRN3, TMED5, TMEM68, TRAP1

Column: dmm-18-052290-TableS5.xlsx-Table_S9_related_to_Fig5H-Unnamed_215; dmm-18-052290-TableS6.xlsx-Table_S9_related_to_Fig5H-Unnamed_215; dmm-18-052290-TableS7.xlsx-Table_S9_related_to_Fig5H-Unnamed_215; dmm-18-052290-TableS8.xlsx-Table_S9_related_to_Fig5H-Unnamed_215; dmm-18-052290-TableS9.xlsx-Table_S9_related_to_Fig5H-Unnamed_215
Genes (6): CHERP, CNN3, CX3CR1, DACH2, IL36R, ITGAE

Column: dmm-18-052290-TableS5.xlsx-Table_S9_related_to_Fig5H-Unnamed_216; dmm-18-052290-TableS6.xlsx-Table_S9_related_to_Fig5H-Unnamed_216; dmm-18-052290-TableS7.xlsx-Table_S9_related_to_Fig5H-Unnamed_216; dmm-18-052290-TableS8.xlsx-Table_S9_related_to_Fig5H-Unnamed_216; dmm-18-052290-TableS9.xlsx-Table_S9_related_to_Fig5H-Unnamed_216
Genes (6): ELK1, EPDR1, HR, MESD, PLEKHB2, ZNF324

Column: dmm-18-052290-TableS5.xlsx-Table_S9_related_to_Fig5H-Unnamed_217; dmm-18-052290-TableS6.xlsx-Table_S9_related_to_Fig5H-Unnamed_217; dmm-18-052290-TableS7.xlsx-Table_S9_related_to_Fig5H-Unnamed_217; dmm-18-052290-TableS8.xlsx-Table_S9_related_to_Fig5H-Unnamed_217; dmm-18-052290-TableS9.xlsx-Table_S9_related_to_Fig5H-Unnamed_217
Genes (6): CHMP2B, FNTA, ITPKC, RPN2, SLC25A12, TIMM17B

Column: dmm-18-052290-TableS5.xlsx-Table_S9_related_to_Fig5H-Unnamed_218; dmm-18-052290-TableS6.xlsx-Table_S9_related_to_Fig5H-Unnamed_218; dmm-18-052290-TableS7.xlsx-Table_S9_related_to_Fig5H-Unnamed_218; dmm-18-052290-TableS8.xlsx-Table_S9_related_to_Fig5H-Unnamed_218; dmm-18-052290-TableS9.xlsx-Table_S9_related_to_Fig5H-Unnamed_218
Genes (6): IL7R, MAP2K2, ORC2, PTBP3, ZFAND6, ZMPSTE24

Column: dmm-18-052290-TableS5.xlsx-Table_S9_related_to_Fig5H-Unnamed_219; dmm-18-052290-TableS6.xlsx-Table_S9_related_to_Fig5H-Unnamed_219; dmm-18-052290-TableS7.xlsx-Table_S9_related_to_Fig5H-Unnamed_219; dmm-18-052290-TableS8.xlsx-Table_S9_related_to_Fig5H-Unnamed_219; dmm-18-052290-TableS9.xlsx-Table_S9_related_to_Fig5H-Unnamed_219
Genes (6): DNAJC21, FARSB, NEK6, SLCO1A2, TIMM8A, TXLNG

Column: dmm-18-052290-TableS5.xlsx-Table_S9_related_to_Fig5H-Unnamed_220; dmm-18-052290-TableS6.xlsx-Table_S9_related_to_Fig5H-Unnamed_220; dmm-18-052290-TableS7.xlsx-Table_S9_related_to_Fig5H-Unnamed_220; dmm-18-052290-TableS8.xlsx-Table_S9_related_to_Fig5H-Unnamed_220; dmm-18-052290-TableS9.xlsx-Table_S9_related_to_Fig5H-Unnamed_220
Genes (6): COL16A1, GNA13, INTS11, MORN1, MYBPC2, P2RY12

Column: dmm-18-052290-TableS5.xlsx-Table_S9_related_to_Fig5H-Unnamed_221; dmm-18-052290-TableS6.xlsx-Table_S9_related_to_Fig5H-Unnamed_221; dmm-18-052290-TableS7.xlsx-Table_S9_related_to_Fig5H-Unnamed_221; dmm-18-052290-TableS8.xlsx-Table_S9_related_to_Fig5H-Unnamed_221; dmm-18-052290-TableS9.xlsx-Table_S9_related_to_Fig5H-Unnamed_221
Genes (6): APLF, HSD17B14, MECOM, PRDM2, SERP1, SIN3B

Column: dmm-18-052290-TableS5.xlsx-Table_S9_related_to_Fig5H-Unnamed_222; dmm-18-052290-TableS6.xlsx-Table_S9_related_to_Fig5H-Unnamed_222; dmm-18-052290-TableS7.xlsx-Table_S9_related_to_Fig5H-Unnamed_222; dmm-18-052290-TableS8.xlsx-Table_S9_related_to_Fig5H-Unnamed_222; dmm-18-052290-TableS9.xlsx-Table_S9_related_to_Fig5H-Unnamed_222
Genes (6): ADAMTS2, CHTF18, CLU, GIMAP8, PILRA, UCHL5

Column: dmm-18-052290-TableS5.xlsx-Table_S9_related_to_Fig5H-Unnamed_223; dmm-18-052290-TableS6.xlsx-Table_S9_related_to_Fig5H-Unnamed_223; dmm-18-052290-TableS7.xlsx-Table_S9_related_to_Fig5H-Unnamed_223; dmm-18-052290-TableS8.xlsx-Table_S9_related_to_Fig5H-Unnamed_223; dmm-18-052290-TableS9.xlsx-Table_S9_related_to_Fig5H-Unnamed_223
Genes (6): ABCB1, JAGN1, MT3, TICAM1, TNFRSF10B, TSNAX

Column: dmm-18-052290-TableS5.xlsx-Table_S9_related_to_Fig5H-Unnamed_224; dmm-18-052290-TableS6.xlsx-Table_S9_related_to_Fig5H-Unnamed_224; dmm-18-052290-TableS7.xlsx-Table_S9_related_to_Fig5H-Unnamed_224; dmm-18-052290-TableS8.xlsx-Table_S9_related_to_Fig5H-Unnamed_224; dmm-18-052290-TableS9.xlsx-Table_S9_related_to_Fig5H-Unnamed_224
Genes (6): DDHD2, L2HGDH, NETO2, PEX1, RGS4, ZNF706

Column: dmm-18-052290-TableS5.xlsx-Table_S9_related_to_Fig5H-Unnamed_225; dmm-18-052290-TableS6.xlsx-Table_S9_related_to_Fig5H-Unnamed_225; dmm-18-052290-TableS7.xlsx-Table_S9_related_to_Fig5H-Unnamed_225; dmm-18-052290-TableS8.xlsx-Table_S9_related_to_Fig5H-Unnamed_225; dmm-18-052290-TableS9.xlsx-Table_S9_related_to_Fig5H-Unnamed_225
Genes (6): ATG16L1, IGSF21, LRRC8C, PPAT, RDH10, SF3B2

Column: dmm-18-052290-TableS5.xlsx-Table_S9_related_to_Fig5H-Unnamed_226; dmm-18-052290-TableS6.xlsx-Table_S9_related_to_Fig5H-Unnamed_226; dmm-18-052290-TableS7.xlsx-Table_S9_related_to_Fig5H-Unnamed_226; dmm-18-052290-TableS8.xlsx-Table_S9_related_to_Fig5H-Unnamed_226; dmm-18-052290-TableS9.xlsx-Table_S9_related_to_Fig5H-Unnamed_226
Genes (6): ATP6V1F, GPR34, KIF17, POMGNT1, RFX2, TRIM25

Column: dmm-18-052290-TableS5.xlsx-Table_S9_related_to_Fig5H-Unnamed_227; dmm-18-052290-TableS6.xlsx-Table_S9_related_to_Fig5H-Unnamed_227; dmm-18-052290-TableS7.xlsx-Table_S9_related_to_Fig5H-Unnamed_227; dmm-18-052290-TableS8.xlsx-Table_S9_related_to_Fig5H-Unnamed_227; dmm-18-052290-TableS9.xlsx-Table_S9_related_to_Fig5H-Unnamed_227
Genes (6): AQP6, CALML4, CD46, COL8A2, KHSRP, TRIM6
